Gene lists read by software from the paper's tables and supplementary files (Rummagene). Names were converted to human gene symbols, whatever the organism studied; row order is not kept.

Genes (1357): ABCA5, ABCA6, ABCC4, ABCD2, ABHD11, ABHD14A, ABL2, ACAA2, ACAT2, ACLY, ACSL3, ADAMTS14, ADAMTS5, ADAMTS8, ADAT1, ADCY7, ADCY8, ADGRG1, ADM2, ADNP2, ADPRHL1, ADSL, AFAP1, AFMID, AHCY, AIMP2, AIRIM, AKAP11, AKR1C3, AKT1, ALDH1L2, ALDH7A1, ALG5, ALG8, ALK, ALX4, ALYREF, ANAPC7, ANKLE2, ANKRD18B, ANKRD33B, ANKRD65, ANKS6, ANLN, ANP32A, ANTXR2, AP4E1, APC, APCDD1, APCDD1L, API5, ARFGAP2, ARG2, ARHGAP11A, ARHGAP19, ARHGAP22, ARHGAP25, ARHGAP28, ARHGAP9, ARHGEF10L, ARHGEF17, ARHGEF26, ARHGEF39, ARL16, ARL4D, ARL6IP1, ARPC4, ARPC4-TTLL3, ARRB2, ARSB, ARSI, ARSJ, ASCL1, ASF1B, ASGR1, ASIC4, ASPM, ASRGL1, ASS1, ATAD2, ATAD5, ATIC, ATOH8, ATP1A1, ATP1A3, ATP1B1, ATP2A2, ATP2A3, ATP2B3, ATP5F1B, ATP5F1C, AUNIP, AURKA, AURKB, AUTS2, B3GALT1, B3GLCT, BAALC, BARD1, BASP1, BCL7A, BIRC5, BLM, BLTP3A, BMP2, BMP3, BOC, BORA, BORCS8, BRIP1, BTBD6, BTF3, BTRC, BUB1, BZW2, C11orf87, C11orf98, C1QL1, C1QL3, C21orf58, C3orf38, C3orf70, C8orf33, C8orf82, CA12, CABLES2, CACNB2, CACNG4, CADM2, CALM1, CALM2, CALR, CALY, CAMK2A, CAND2, CANX, CAPRIN1, CARHSP1, CASZ1, CBFA2T3, CBFB, CBLN2, CBS, CBX1, CCDC117, CCDC136, CCDC15, CCDC167, CCDC177, CCDC3, CCDC59, CCDC6, CCDC68, CCDC85C, CCDC97, CCHCR1, CCM2, CCM2L, CCNA1, CCNA2, CCNB1, CCNB2, CCNE2, CCNF, CCSAP, CCT2, CCT4, CCT5, CCT7, CCT8, CD151, CD207, CD248, CD27, CD302, CD82, CDC20, CDC23, CDC25A, CDC25B, CDC25C, CDC42EP3, CDC45, CDC6, CDCA2, CDCA3, CDCA5, CDCA8, CDH11, CDH15, CDH23, CDH7, CDK2, CDK4, CDK5RAP1, CDK6, CDK9, CDKAL1, CDKN2C, CDKN3, CELF2, CELSR2, CENPA, CENPB, CENPE, CENPI, CENPM, CENPN, CENPU, CENPW, CEP112, CEP152, CEP55, CEP72, CERKL, CERS5, CHAC1, CHAF1A, CHAF1B, CHCHD3, CHD7, CHRNA1, CHRNA3, CHRND, CHRNG, CHSY1, CIB2, CIP2A, CISD3, CIT, CITED1, CKAP2, CKAP2L, CKAP5, CLK2, CLN6, CLNS1A, CLSPN, CLSTN2, CLVS1, CNDP2, CNOT10, CNOT12, CNOT6, CNOT9, CNR1, CNTFR, CNTN2, CNTNAP2, CNTNAP4, COA4, COBLL1, COG4, COL13A1, COL14A1, COL16A1, COMMD4, COQ5, CORO1A, CORO2A, COX5A, CPA1, CPSF4, CRACDL, CRKL, CRLF3, CRYBG3, CSE1L, CSF3R, CSGALNACT1, CSMD2, CSRP1, CTNNAL1, CTPS1, CTSV, CTXN1, CWF19L1, CXCL12, CXXC5, CXorf38, CYP51A1, CYYR1, DACT1, DAPK2, DARS2, DBH, DBNDD1, DCLK2, DCP2, DCUN1D2, DCX, DDX19A, DDX39A, DDX46, DENND10, DENND1B, DGCR8, DHFR, DHTKD1, DHX33, DHX9, DIAPH3, DIPK1B, DISP3, DKC1, DKK3, DLAT, DLG4, DLGAP5, DLK1, DLL1, DLL3, DLL4, DLX3, DNAJA1, DNAJC11, DNM1L, DNMT1, DNMT3A, DNMT3B, DONSON, DOP1B, DPF1, DPYSL2, DRD2, DRG1, DSCC1, DSN1, DTL, DTYMK, DUSP7, DUT, DVL2, DYNC1LI2, DYRK2, E2F1, E2F2, E2F7, EBF1, EBNA1BP2, EBP, ECD, ECE1, ECEL1, ECRG4, EFNA2, EFNA5, EFNB2, EFR3B, EGFLAM, EIF1, EIF2B3, EIF2S1, EIF2S2, EIF2S3B, EIF3A, EIF3B, EIF4A3, EIF4E3, EIF4EBP2, ELAVL1, ELOVL2, ELP6, EMC8, EMILIN3, EML1, EML2, EML4, EMP2, ENC1, ENDOD1, ENDOG, ENOX1, ENOX2, EOMES, EPAS1, EPB41L2, EPB41L5, EPHA7, EPHB2, ERCC1, ERCC4, ERCC6L, ERFE, ERN1, ESPL1, ESRRG, ETF1, ETV6, EXOSC1, EXOSC9, EYA2, FADS2, FAIM2, FAM120AOS, FAM163B, FAM168A, FAM168B, FAM171A1, FAM174B, FAM222A, FAM78B, FANCA, FANCC, FANCD2, FANCE, FANCG, FARSB, FASTKD4, FAT3, FBXO45, FBXO5, FCGRT, FEN1, FGF10, FGF7, FGFBP2, FGFR2, FH, FKBP3, FLNC, FLRT2, FMC1, FN3KRP, FNDC5, FOXD1, FRMPD1, FSTL5, FUBP3, FUS, FYN, FZD1, FZD8, GABBR2, GABPB1, GADL1, GALE, GALNT12, GALNT13, GALNT16, GAS1, GAS2L3, GATM, GDF7, GDI2, GEM, GEN1, GFRA1, GGT5, GINS1, GINS2, GINS4, GIPR, GKAP1, GLDC, GLIPR2, GLTP, GMNN, GMPPB, GNA13, GNB3, GNE, GNL2, GOT2, GPD2, GPN3, GPR162, GPR26, GPR27, GPR37L1, GPR85, GPRC5B, GPRIN3, GPT2, GRID2, GRIK2, GRIN2D, GRM4, GSE1, GSPT1, GTF3C4, GTF3C6, GTSE1, GUCY1A2, GYG2, H1-0, H1-2, H2AC8, H2AZ1, H2BC11, H2BC12, H2BC17, H2BC26, H3-3B, H4C2, H4C3, H4C4, HACD3, HADH, HARS1, HASPIN, HAT1, HAUS1, HAUS2, HAUS4, HAUS5, HAUS6, HAUS7, HEG1, HERPUD1, HES6, HILPDA, HJURP, HLCS, HMBS, HMGB1, HMGB3, HMGN2, HMX3, HNRNPA2B1, HNRNPAB, HNRNPC, HNRNPD, HNRNPF, HNRNPH3, HNRNPM, HNRNPU, HNRNPUL1, HOMER3, HPCA, HPDL, HPS3, HR, HRAS, HRK, HS3ST5, HSD11B2, HSDL2, HSP90AA1, HSP90B1, HSPA12A, HSPA14, HSPA5, HSPA8, HSPH1, HTR3A, HUNK, HYCC1, HYI, HYOU1, ICMT, IDH2, IFFO2, IFI44, IFI44L, IFT25, IFT52, IGDCC3, IGFBPL1, IGFLR1, IGSF1, IL4R, ILKAP, ILRUN, IMMT, INCENP, ING5, INHBE, INKA1, INKA2, INSM1, INSM2, INSRR, INTS8, IP6K3, IPO5, IQGAP2, IRF5, IRS1, IRX5, ISL1, ISOC1, ITGA8, ITGA9, ITPKB, ITPR2, ITPRID1, ITPRID2, ITPRIPL2, JAM3, JMJD4, JPT2, KANK2, KANK4, KATNA1, KCNB2, KCNC1, KCNG1, KCNH1, KCNH3, KCNJ2, KCNQ2, KCNT2, KDELR1, KDM1A, KHDRBS1, KIAA1217, KIAA1614, KIF11, KIF14, KIF15, KIF18A, KIF18B, KIF20A, KIF21B, KIF22, KIF23, KIF2C, KIF4A, KIF5B, KIFC1, KIRREL2, KLF12, KLF13, KLHL14, KLRG2, KMT5A, KNL1, KNSTRN, KNTC1, KPNA2, KPNB1, KREMEN1, L1CAM, LAMP2, LDB3, LDHA, LEO1, LFNG, LGALS1, LHX9, LIFR, LIMCH1, LIMS2, LIPG, LIPT2, LMNB1, LOX, LOXL4, LPGAT1, LPIN2, LRATD1, LRFN1, LRIG1, LRR1, LRRC3B, LRRC42, LRRC4C, LRRC59, LRRTM1, LSAMP, LSM12, LSM3, LSS, LTAP1, LYAR, LYN, LYPD6, LZTS1, MAB21L1, MACROH2A1, MAD2L2, MAGEF1, MAGI1, MAGI2, MAGT1, MAL2, MANF, MAP1LC3C, MAP6, MAP7D3, MAPK1, MAPK1IP1L, MARCHF3, MBNL3, MCC, MCM10, MCM2, MCM3AP, MCM4, MCM5, MCM6, MCUB, MCUR1, MDH1, MED13, MED27, MED9, MEIS2, MELK, MFAP4, MFN2, MFNG, MGAT2, MGAT5, MICAL1, MIOS, MIS12, MIX23, MKI67, MKRN2, MLEC, MLXIPL, MMGT1, MPHOSPH9, MPP2, MPRIP, MRAP2, MRM1, MRPL17, MRPL2, MRPL20, MRPL40, MRPL47, MRPL9, MRPS10, MRPS15, MRPS16, MRPS17, MRPS18A, MRPS22, MRTO4, MSH6, MSI1, MTCH2, MTDH, MTFP1, MTMR1, MTMR7, MTPN, MTSS1, MUC5B, MVP, MYBL2, MYLK, MYO1C, MYOCD, MYRIP, NAA15, NACA, NAGA, NAGLU, NANOS1, NARS1, NAXD, NBEA, NBN, NCAN, NCAPD3, NCAPG, NCAPH, NCAPH2, NCOA5, NDC80, NDE1, NDUFA6, NDUFA8, NDUFB1, NDUFS1, NECAB1, NECTIN1, NECTIN3, NEK2, NELFE, NELL1, NET1, NEURL1B, NEUROD1, NEUROD4, NEXMIF, NFATC4, NFIL3, NGF, NGFR, NHLH1, NHLRC2, NHSL1, NKAIN3, NKD1, NMNAT3, NNAT, NOL9, NOMO1, NOMO3, NOP58, NOTUM, NR2F6, NR3C1, NR3C2, NRARP, NRAS, NRIP1, NRM, NRP2, NSD2, NT5DC2, NTAN1, NTMT1, NTRK1, NUAK1, NUBP1, NUCKS1, NUDT1, NUDT21, NUDT4, NUF2, NUP155, NUP205, NUP43, NUP54, NUP85, NUSAP1, NUTM2D, NVL, NXPH1, ODF2, OGDH, OGFRL1, OLFM1, ORC6, OSBPL6, OSBPL8, OXCT1, P2RX3, PA2G4, PAG1, PAGR1, PANK2, PANX1, PAPSS2, PAQR4, PBK, PBX2, PC, PCBP4, PCDH17, PCDH19, PCK2, PCLAF, PCNA, PCSK5, PDCD5, PDE1A, PDE4D, PDE5A, PDE6B, PDE7A, PDGFC, PDGFRA, PDHB, PDIA3, PDIA4, PDIA5, PDIA6, PDLIM1, PDLIM2, PDS5A, PDSS1, PDZD4, PEAR1, PECR, PEG10, PEG3, PEX26, PFAS, PFDN1, PGAM5, PGM1, PGM2, PGP, PHF10, PHF19, PHGDH, PHLDA1, PHLDB2, PHLPP1, PHOX2B, PIF1, PIGA, PIGBOS1, PIGX, PIK3AP1, PIK3C2B, PIK3R1, PIK3R4, PIM1, PIMREG, PKIB, PKN3, PKNOX1, PLCB3, PLCH2, PLEKHG2, PLEKHG5, PLIN3, PLK1, PLPPR4, PLPPR5, PLSCR1, PLXDC2, PLXNA3, PLXNA4, PLXNC1, PNMA2, PODN, PODNL1, POLA1, POLA2, POLD3, POLE3, POLR2J2, POLR2J3, POLR3C, POMT1, POP1, POTEA, PPARGC1A, PPFIA4, PPIB, PPM1E, PPM1G, PPM1N, PPP1CA, PPP1R17, PRADC1, PRC1, PRDX3, PREX1, PRIMPOL, PRKCH, PRKD3, PRKG2, PRMT7, PRODH, PROKR1, PROM1, PROX1, PRPF19, PRR11, PRRT4, PRSS35, PSAT1, PSENEN, PSMC3IP, PSMD7, PSRC1, PSTPIP1, PTGFR, PTP4A3, PTPN1, PTPRD, PTPRF, PTTG1, PWP1, PXDNL, PXMP2, PYCR1, PYGB, PYGL, RAB18, RAB26, RAB27B, RAB32, RAB42, RABEPK, RACGAP1, RACK1, RAD18, RAD51, RAD51AP1, RAD51C, RAE1, RANBP1, RANGAP1, RANGRF, RAPGEF5, RAPH1, RARS1, RASL11B, RASSF1, RASSF3, RBBP4, RBBP7, RBFOX3, RBM15B, RBM17, RBMX, RBPMS, RBX1, RCBTB2, RCC1L, RCOR2, RELL1, REPS1, RERG, RET, REXO5, RFC1, RFC2, RFC3, RFC5, RFTN1, RGS7, RGS8, RGS9, RHBDL3, RHNO1, RHOBTB3, RHOU, RIMBP3, RIMS3, RIMS4, RIOK3, RIPOR1, RMDN3, RMI1, RMI2, RNASEH2B, RND3, RNF17, RNF20, RNF26, ROCK2, ROR1, ROR2, RPA1, RPL5, RPL7, RPL7L1, RPN1, RPP25, RPRD1B, RPRM, RPS16, RPS7, RPUSD3, RRM1, RRM2, RRP1B, RRP7A, RTKN2, RUMY1, RUMY4, RUSC1, RYR2, RYR3, S100PBP, S1PR3, SACK1D, SAE1, SALL1, SAMM50, SARDH, SASS6, SCD, SCEL, SCHIP1, SCN1B, SCN5A, SCRN1, SDHD, SEC11A, SEC23B, SEC61G, SEMA3C, SEMA5B, SEMA6B, SENP3, SET, SETBP1, SEZ6, SF3A3, SGCB, SGCD, SGO1, SH3BP1, SHB, SHD, SHF, SHMT1, SHMT2, SIM1, SIPA1L2, SIX1, SIX2, SKA1, SKA3, SKP2, SLAIN1, SLBP, SLC1A4, SLC22A8, SLC24A2, SLC24A3, SLC25A11, SLC25A16, SLC25A48, SLC25A5, SLC31A1, SLC35B1, SLC35D2, SLC37A4, SLC38A1, SLC38A12, SLC38A5, SLC44A3, SLC6A2, SLC7A1, SLIT1, SLIT3, SLITRK4, SMC4, SMCO4, SMDT1, SMIM10, SMIM18, SNRNP40, SNRPB, SNX22, SNX5, SNX6, SON, SORCS2, SOWAHA, SOX2, SOX4, SP8, SPAG1, SPATS2L, SPC24, SPC25, SPDL1, SPEM1, SPMIP5, SPN, SPON1, SPSB4, SPTSSB, SRL, SRPK1, SRRM4, SRSF3, SSH3, SSRP1, SSTR2, ST6GALNAC5, STAG1, STAM, STAP2, STARD7, STC1, STIL, STMN1, STMN3, STOML2, STS, STT3B, STX1A, SUGT1, SULF1, SUSD2, SUZ12, SYNE2, SYNE3, SYNGAP1, SYNJ2, SYP, SYPL2, SYT1, SYT17, SYT6, SYT7, SYTL4, TACC1, TACC2, TACC3, TACO1, TADA2B, TADA3, TAF6, TAGLN3, TAPT1, TASOR, TBC1D19, TBCD, TBCE, TBL2, TBX18, TCF3, TCF7, TCP1, TCTN2, TENT4A, TESC, TFAM, TFAP2A, TGFB3, TGFBR1, TGFBR3, THOC7, THSD7B, TIAM2, TICRR, TIMM17A, TIMM23, TIMM29, TIMM44, TIMM50, TIPE1, TK1, TLE1, TLX1, TMCC3, TMED2, TMEFF2, TMEM101, TMEM119, TMEM141, TMEM14B, TMEM14C, TMEM158, TMEM164, TMEM200A, TMEM203, TMEM39B, TMSB15A, TMSB15B, TMSB4X, TMX1, TNC, TNFRSF25, TNNT2, TNS1, TNS3, TOM1L1, TOMM22, TOP2A, TOP3B, TP53I11, TP53INP2, TP73, TPPP3, TPX2, TRA2B, TRABD2B, TRAM2, TREX2, TRIB2, TRIM28, TRIM9, TRMU, TROAP, TRPC3, TRPM3, TSC22D2, TSHR, TSHZ1, TSPAN15, TSPAN18, TTLL3, TTYH2, TUG1, TWIST1, TYMS, UBA2, UBE2N, UBE2S, UBE2T, UBR7, UBTF, UGDH, UGGT1, UHRF1, UNC119B, UNC5A, UNC5D, UNK, UQCRC2, UQCRFS1, USB1, USP1, USP12, USP18, USP28, USP37, UTP4, UTRN, VANGL1, VAPB, VAT1L, VAV3, VEGFC, VEGFD, VGLL3, VIPR1, VIRMA, VMP1, VPS45, VSTM2A, VSTM2B, WDFY4, WDR26, WDR5, WDR76, WEE1, WFIKKN2, WNT5A, WNT5B, XBP1, XPO4, XPO7, XRCC3, XRCC5, XRCC6, XXYLT1, YWHAB, YWHAE, YWHAQ, ZBTB18, ZBTB48, ZC3H12C, ZC3HC1, ZCCHC24, ZDHHC22, ZEB1, ZFP82, ZFPM2, ZFYVE9, ZHX1, ZIC1, ZIC3, ZMYM4, ZNF106, ZNF385D, ZNF451, ZNF48, ZNF483, ZNF608, ZNF621, ZNF660, ZNF687, ZNF689, ZNF695, ZNF77, ZNRF3, ZWINT, ZYG11B
Column: 41467_2023_38747_MOESM7_ESM.xlsx-Genes_down-gene_name
Caption: as not regulated by DHX9 in HEK293 cells33 were unaffected by DHX9 knockdown in IMR-**5**  Supplementary Data 5

Genes (1020): AARS1, ABCA3, ABCA5, ABCC1, ABCC4, ABCD3, ABCD4, ABHD17B, ABI1, ABRAXAS1, ACACA, ACADM, ACBD6, ACTR2, ADAM17, ADAMTS13, ADAR, ADD3, ADGRA3, AFF4, AFG2A, AFG3L2, AGO3, AGO4, AGTPBP1, AIMP2, AKAP12, AKAP13, AKAP9, AKR1A1, ALAS1, ALDH18A1, ALDH7A1, ALG8, ALS2, ANGEL2, ANKFY1, ANKLE2, ANKRD17, ANKRD36C, ANKS3, ANO5, ANP32E, AP3D1, APPBP2, ARFGEF1, ARFGEF2, ARHGEF12, ARHGEF28, ARID1A, ARID4B, ARIH2, ARL5A, ARNT, ARPC2, ASCC2, ASCC3, ASH2L, ASNSD1, ATAD2B, ATAD5, ATE1, ATF2, ATF6B, ATF7IP2, ATG2B, ATG4B, ATG7, ATM, ATP13A3, ATP5F1C, ATP6V1H, ATP7A, ATPAF2, ATR, ATRNL1, ATXN2, AURKA, BAG2, BAZ1A, BAZ1B, BAZ2A, BBS9, BBX, BCAS3, BCAT1, BDP1, BFAR, BIRC6, BLM, BLTP1, BLTP3B, BMAL2, BMS1, BPTF, BRAP, BRCA1, BRD10, BRF1, BRIP1, BRWD1, BRWD3, BTAF1, BTBD7, BUD13, BZW2, C6orf136, CACHD1, CAMLG, CAMSAP2, CANX, CAPRIN1, CAPRIN2, CARF, CASP9, CBX1, CCAR1, CCDC134, CCDC138, CCDC18, CCDC40, CCDC47, CCDC57, CCDC7, CCDC91, CCNY, CCT2, CCT3, CCT4, CDC27, CDC73, CDK12, CDK13, CENPS-CORT, CEP135, CEP162, CEP290, CEP295, CEP350, CEP43, CEP57L1, CEP70, CEP85, CEP95, CEPT1, CFAP44, CHD1, CHD2, CHD8, CHD9, CHMP4A, CHN1, CHRNA5, CIART, CLCC1, CLEC16A, CLIP1, CLIP4, CLK1, CLNS1A, CLOCK, CLSPN, CNKSR2, CNOT1, CNOT11, CNPY4, CNTROB, COA8, COP1, COPA, COPS7B, CORO1C, CPSF6, CPT1C, CRBN, CRKL, CS, CSDE1, CSE1L, CSGALNACT2, CSPP1, CSRNP2, CSTF3, CTBP2, CTDSPL2, CTNND1, CUL2, CUL9, CUX1, CWC27, DAGLB, DAP3, DBT, DCAF1, DCAF13, DCAF16, DCAF17, DCTD, DCTN2, DCUN1D4, DDX1, DDX21, DDX42, DDX50, DDX6, DENND4C, DFFA, DGKE, DHX16, DHX33, DHX34, DHX36, DHX40, DHX8, DKC1, DLC1, DLG5, DLGAP5, DNA2, DNAAF10, DNAI4, DNAJA1, DNAJA3, DNAJC13, DNAJC2, DNM1L, DNTTIP2, DOCK4, DOCK5, DOCK7, DOT1L, DPH7, DPP8, DPYSL5, DYNC1H1, DYNC1LI1, DYNC1LI2, DYNLT1, ECPAS, EDEM3, EDRF1, EEF2K, EHMT1, EIF2A, EIF3A, EIF3B, EIF3J, EIF3M, EIF4B, EIF4ENIF1, EIF5, ELP2, EMC2, EMSY, ENOSF1, EP300, EPB41, EPB41L5, EPHA5, EPRS1, EPS15, ERCC2, ERCC8, ERGIC2, ERMARD, ERN1, EXO1, EXOC4, EXOC6B, EXOSC1, EXOSC10, EXOSC9, FAIM, FAM114A2, FAM120B, FAM193B, FAM20B, FANCD2, FANCM, FASTKD1, FBXO11, FBXO7, FBXW7, FCHO2, FIG4, FIP1L1, FLVCR1, FNDC3A, FNIP2, FNTA, FOXK2, FRAS1, FYTTD1, G2E3, GAPVD1, GART, GATAD2A, GATAD2B, GBF1, GCAT, GCC2, GCFC2, GCLM, GDAP2, GDI2, GEMIN5, GFM1, GGCX, GIN1, GINM1, GLS, GLYR1, GMPS, GNL2, GOLGA5, GOLIM4, GOLM2, GON4L, GOSR1, GPBP1L1, GPHN, GRIP1, GSK3B, GSPT1, GTF2H3, GTF3C1, GTF3C3, HAGH, HAUS4, HDAC5, HECTD1, HECTD4, HELLS, HERC1, HEXA, HGS, HIF1A, HINFP, HIPK3, HLTF, HMBOX1, HMGCS1, HNRNPLL, HNRNPM, HOOK3, HP1BP3, HPS5, HROB, HSDL2, HSPA4, HSPA9, HUWE1, HYCC2, IARS1, IBTK, ICE2, IFT38, IFT74, IGDCC4, IGF2R, IKBKB, ILF2, IMMT, INO80, INTS10, INTS13, INTS2, INTS3, INTS8, IPO7, IPO8, IPO9, ITFG2, JPH1, KANSL1, KATNA1, KCTD20, KCTD3, KDM2A, KDM3B, KDM5B, KDM8, KHDC4, KHDRBS1, KIAA0586, KIAA1549, KIF13A, KIF14, KIF15, KIF1B, KIF21A, KIF2A, KIN, KLHDC10, KLHDC4, KLHL2, KLHL20, KLHL24, KLHL8, KMT2A, KMT2C, KMT2E, KNOP1, KNTC1, KPNA1, KPNA3, KPNA6, KPNB1, LARP1B, LAS1L, LBR, LCA5, LETMD1, LMBR1L, LNPK, LONP2, LRBA, LRCH3, LRP6, LRPPRC, LSM8, LYN, LYRM7, LZIC, MACF1, MACROH2A2, MAN1A2, MANBA, MAP3K1, MAP3K7, MAP4K5, MAP7D3, MAPK9, MARF1, MARK1, MARK2, MARK4, MAST1, MASTL, MAT2B, MCCC1, MCM10, MCM6, MDM2, MDN1, ME2, MED13, MED25, MED6, MEF2D, MELK, METTL13, METTL8, MFN1, MFN2, MID1, MIGA1, MIMS1, MMD, MPHOSPH8, MPHOSPH9, MPND, MRE11, MRPL2, MRPL22, MRPL4, MRPL47, MRPS35, MSH2, MTA3, MTDH, MTHFD1, MTHFD1L, MTHFD2L, MTIF2, MTMR1, MTMR6, MTNAP1, MTO1, MTR, MTREX, MTRF1, MYBBP1A, MYH10, MYO19, MYO9A, MYSM1, N4BP2, NAA25, NAALAD2, NAPEPLD, NARF, NARS1, NAT10, NBAS, NBEA, NBN, NCAPG, NCOA3, NCOA6, NDEL1, NDUFB2, NDUFS1, NEIL3, NEK1, NEK4, NEK9, NEMF, NEMP1, NETO2, NFAT5, NFIA, NFX1, NINL, NKTR, NLN, NOCT, NOL10, NOP14, NOP58, NPEPPS, NPLOC4, NR2C2, NRDC, NSD3, NSMCE2, NSUN2, NUDC, NUFIP2, NUP107, NUP133, NUP153, NUP155, NUP160, NUP188, NUP214, NUP43, NUP85, ODR4, OGA, OGG1, ORC3, ORC5, OSTC, OXSR1, P4HB, PAAF1, PAFAH1B1, PAIP2, PAK1IP1, PAK2, PALB2, PALLD, PAPOLA, PARN, PARP4, PCM1, PCNX1, PCNX2, PCYOX1, PDCD11, PDCD4, PDCD7, PDE10A, PDE1C, PDIA4, PDK1, PDS5A, PDSS1, PDXDC1, PEAK1, PEX1, PFAS, PHACTR2, PHACTR4, PHC3, PHF12, PHF3, PHKB, PHLPP2, PHTF1, PHTF2, PICALM, PIK3C2A, PIK3C3, PIMREG, PIP5K1A, PITRM1, PKD2, PLEKHM1, PLPP1, PMPCB, PMS1, PNN, PNPT1, PNRC1, POGZ, POLD1, POLE2, POLQ, POLR1B, POLR2A, POLR3A, POLR3C, POLR3E, POMT1, PPFIBP1, PPHLN1, PPM1A, PPP1CB, PPP1R21, PPP2CB, PPP3CC, PPP4R1, PPP4R3A, PPP5C, PPP6C, PPWD1, PRDM2, PRIMPOL, PRKAR1A, PRKCI, PRKDC, PRMT3, PRPF3, PRPF40A, PRPSAP1, PRRC2B, PRRC2C, PRRG1, PRSS12, PSMA5, PSMA7, PSMC2, PSMD1, PSMD4, PSME4, PTK7, PTP4A2, PTPN12, PTPN13, PTPN4, PTPRA, PUM1, PUM3, PUS7, QTRT2, R3HDM1, R3HDM2, RAB11FIP1, RAB5A, RAB6A, RACGAP1, RAD54L2, RALGAPA1, RALY, RANBP2, RAP1GAP2, RARS1, RB1CC1, RBL1, RBL2, RBM23, RBM26, RBM28, RBM39, RBM5, RBM6, RBX1, RC3H1, RC3H2, RCL1, RCOR3, REPS1, RERE, RFC1, RFWD3, RHBDF2, RHOBTB3, RIF1, RIMBP2, RIMS1, RMDN1, RMDN3, RMND5A, RNF10, RNF138, RNF141, RNF144A, RNF34, RNF4, RNPS1, RO60, RPAP2, RPGR, RPRD2, RRAGD, RSBN1L, RSF1, RSRC1, RTN4, RUFY1, RUFY2, RUVBL1, SAAL1, SACM1L, SACS, SAFB, SANBR, SAP130, SART3, SASS6, SATB1, SATB2, SBDS, SBNO1, SCAF11, SCAF4, SCAP, SCARB1, SCCPDH, SCML2, SDHC, SEC24B, SEC31A, SEC62, SELENOI, SEMA3F, SENP1, SENP2, SENP6, SEPSECS, SERINC3, SETD5, SETDB1, SETDB2, SF3B3, SFT2D2, SH3GLB1, SHLD2, SHMT1, SKA3, SKIL, SLAIN2, SLC11A2, SLC15A4, SLC16A1, SLC19A2, SLC25A39, SLC30A5, SLC30A7, SLC30A9, SLC33A1, SLC37A3, SLC38A10, SLC38A7, SLC41A2, SLC6A15, SLC7A2, SLC7A6, SLF1, SLF2, SLK, SLMAP, SLTM, SMAP2, SMARCA4, SMARCA5, SMARCC1, SMARCC2, SMC3, SMG1, SMYD4, SNRNP48, SNRPD1, SNX11, SNX14, SNX25, SNX5, SOAT1, SORT1, SOS2, SPAG16, SPAST, SPATS2, SPEN, SPG11, SPG21, SPOPL, SPRED1, SRP72, SRPK2, SRSF4, SSU72, ST3GAL6, ST7L, STARD9, STAT2, STAU2, STIL, STK11, STK35, STRN3, STX12, STX6, SULT1C4, SUPV3L1, SUZ12, SVEP1, SWT1, SYNE2, SYNRG, SYT11, TADA1, TAF1, TAF15, TAF1A, TAF2, TAMM41, TANGO6, TAOK1, TARS2, TASOR2, TBC1D31, TBK1, TBX20, TCEANC, TCF25, TCP11L1, TDRD3, TEAD2, TERF2, TET1, TEX2, TFAP4, TFB2M, TFG, TGS1, THUMPD3, TIAL1, TIMELESS, TIMMDC1, TLE4, TLK1, TMCC1, TMEM109, TMEM128, TMEM131, TMEM138, TMEM184C, TMEM192, TMEM245, TMEM59, TMEM94, TMF1, TMX1, TNFRSF10B, TNFRSF21, TNKS2, TOGARAM1, TOP3A, TP53BP2, TPP2, TPR, TRA2B, TRAM1, TRAPPC8, TRIM2, TRIM25, TRIM35, TRIM37, TRIO, TRIP11, TRIP12, TRIT1, TRMT10B, TRMT61B, TRNAU1AP, TRNT1, TRPM7, TRPS1, TRRAP, TSC2, TSEN2, TSLIG1, TTC17, TTC3, TTL, TTLL7, TUBGCP4, TULP4, TUSC3, TUT4, TUT7, TXLNA, TYW1, UBAC1, UBAC2, UBAP2, UBAP2L, UBE2G1, UBE2K, UBE2Q2, UBE3C, UBE4B, UBN2, UBQLN1, UBR1, UBR3, UBR4, UBR5, UBXN7, UGGT2, UHRF2, UNK, UPF2, UQCRC2, USO1, USP1, USP14, USP22, USP25, USP33, USP34, USP36, USP37, USP42, USP45, USP46, USP48, USP54, USP7, USP8, USP9X, UTP18, UTP20, UTP4, UTRN, VDAC3, VPS13A, VPS13D, VPS35, VPS36, VPS8, WAPL, WDHD1, WDR11, WDR25, WDR43, WDR62, WDR83, WHAMM, WNK3, WRN, WSB1, XPC, XPO1, XPO5, XPO7, XRCC5, YEATS2, YES1, YME1L1, YWHAE, YY1AP1, ZBTB11, ZC2HC1A, ZC3H12C, ZC3H14, ZC3H18, ZC3H6, ZC3H7A, ZC3H7B, ZC3H8, ZC3HC1, ZCCHC7, ZDBF2, ZFC3H1, ZFR, ZFYVE16, ZFYVE27, ZGRF1, ZKSCAN1, ZMYM1, ZMYM2, ZMYM4, ZMYM5, ZNF121, ZNF124, ZNF142, ZNF148, ZNF197, ZNF207, ZNF260, ZNF273, ZNF280D, ZNF346, ZNF382, ZNF398, ZNF430, ZNF445, ZNF462, ZNF562, ZNF566, ZNF609, ZNF652, ZNF670, ZNF706, ZNF714, ZNF74, ZNF766, ZNF789, ZNF79, ZNF839, ZNF880, ZNF91, ZNFX1, ZSWIM7, ZWILCH, ZZEF1
Column: 41467_2023_38747_MOESM7_ESM.xlsx-circRNAs_up-gene_name
Caption: as not regulated by DHX9 in HEK293 cells33 were unaffected by DHX9 knockdown in IMR-**5**  Supplementary Data 5

Genes (5): ASAP2, ATP1A1, GKAP1, PPP6R2, THSD7B
Column: 41467_2023_38747_MOESM7_ESM.xlsx-circRNAs_down-gene_name
Caption: as not regulated by DHX9 in HEK293 cells33 were unaffected by DHX9 knockdown in IMR-**5**  Supplementary Data 5

Genes (16): ANKRD17, ARID1A, BPTF, CADM1, CPSF6, DEK, EYA1, FMN1, HIPK2, LRBA, MAML3, NFATC3, QSER1, RIMBP2, TET2, ZNF800
Column: 41467_2023_38747_MOESM8_ESM.xlsx-NB-specific_circRNAs-gene_name
Caption: specific to neuroblastoma, which we refer to as “neuroblastoma-specific circRNAs” (Fig. 5a, Supplementary Data **6**)  Supplementary Data 6

Genes (42): ACER2, ADGRB3, AGTPBP1, ANKRD12, ATP9A, BAZ1B, BIRC6, CNTLN, CSE1L, CSGALNACT2, GRK3, HOOK3, KHDRBS1, KIF5B, KPNA5, MAN1A2, MAP3K1, MED13, MSH3, NBAS, NEK1, NUP153, PANK3, PHIP, RAD23B, RANBP9, RNGTT, SENP6, SMARCC1, STK39, TET1, TIMM23, TMEM181, UBAP2, UBE2R2, UBN2, UBR2, VWA8, XRN2, ZDHHC21, ZMYM4, ZSWIM6
Column: 41467_2023_38747_MOESM5_ESM.xlsx-circ_hotspots-gene_name
Caption: mRNA isoforms was >1.2 for 45 genes (Fig. 1d, Supplementary Fig. 1, Supplementary Data **3**)  Supplementary Data 3

Genes (1321): AACS, AAMDC, AAMP, AARS2, ABCA6, ABCA7, ABCA9, ABCB9, ABCC10, ABCD1, ABHD11, ABHD14B, ABT1, ACACB, ACADS, ACADVL, ACBD7, ACD, ACOX3, ACP6, ACSF2, ACTMAP, ADAM11, ADAMTS17, ADCY6, ADGRF1, ADIPOR1, ADPGK, ADPRHL1, ADSS1, AFAP1, AFAP1L2, AGBL5, AGFG2, AGPAT1, AIF1L, AKR7A2, ALAD, ALDH16A1, ALDH6A1, ALK, ALKBH6, AMBRA1, AMIGO3, AMOTL2, ANGPT2, ANK1, ANKFN1, ANKRD36C, ANKRD42, ANKRD44, ANKRD52, ANKRD65, ANKS1A, AOPEP, AP2A1, AP2B1, AP2S1, AP3B2, AP3D1, AP4B1, APBA1, APBA2, APBB3, APC2, APEH, APLP1, APLP2, APOL2, AQP3, ARFGEF2, ARHGAP1, ARHGAP33, ARHGAP35, ARHGAP36, ARHGAP39, ARHGAP9, ARHGEF10L, ARHGEF11, ARHGEF19, ARHGEF2, ARID3B, ARL8A, ARMC9, ARMCX4, ARNT2, ARRB2, ARRDC2, ARRDC3, ARVCF, ASAP3, ASB13, ASCL1, ASF1B, ASIC1, ASL, ASXL3, ATAT1, ATCAY, ATF5, ATF6B, ATG9A, ATOSA, ATP1A3, ATP2A1, ATP5ME, ATP6AP1, ATP6V0A1, ATP6V0C, ATP6V0D1, ATP6V0E2, ATP6V1F, ATP6V1G1, ATP6V1G2, ATP8A2, ATP9A, ATRN, ATXN1L, ATXN7L2, AUNIP, AURKB, AVPI1, AZIN2, B3GAT2, B4GALNT1, BACC1, BAG3, BAG6, BCAP31, BCAS3, BCAT2, BCL2L11, BCL2L12, BCL2L2, BCL7C, BCL9, BDH1, BEX1, BEX3, BICDL1, BIN3, BLOC1S3, BLTP3A, BLVRB, BMERB1, BMP1, BMP8B, BRCA1, BRD2, BRD3OS, BRME1, BRPF1, BRPF3, BSCL2, BSDC1, C11orf68, C14orf93, C19orf47, C19orf53, C1orf54, C21orf58, C9orf43, C9orf78, CACNA1B, CACNA2D1, CADM2, CADM4, CALM3, CALR, CAMK1, CAMK2B, CAMK2N2, CAPN5, CAPS, CARD19, CARS2, CBX8, CCDC137, CCDC180, CCHCR1, CCN1, CCND1, CCNE1, CCNE2, CCNL2, CCS, CD276, CDC25C, CDC37, CDC45, CDC6, CDCA5, CDH20, CDH24, CDH6, CDK16, CDK2, CDK20, CDK2AP2, CDR2L, CELF3, CENPM, CENPT, CEP164, CEP170B, CEP68, CERK, CERS1, CES2, CES3, CFAP119, CFAP263, CGN, CHAF1A, CHAF1B, CHD1L, CHGA, CHID1, CHMP6, CHPF2, CHRNA1, CHST10, CHST15, CHST8, CIB1, CISH, CIT, CKM, CLCN2, CLEC16A, CLIP3, CLN6, CLSPN, CLSTN1, CLSTN2, CLSTN3, CNIH2, CNN2, CNNM4, CNPY2, CNTN2, CNTNAP1, COL13A1, COL18A1, COL2A1, COL3A1, COL4A2, COL5A1, COMMD4, COMMD7, COQ4, CORO1A, CORO6, CORO7, CORO7-PAM16, COX8A, CPLANE1, CPS1, CPT1C, CRAMP1, CRAT, CREB3L2, CREG1, CRELD2, CRTAP, CRTC2, CSRNP2, CST3, CSTB, CTNNBIP1, CTNND2, CTNS, CTSA, CTSF, CTSV, CTU2, CUTA, CXXC1, CYB5D2, CYB5R1, CYFIP1, CYFIP2, CYP20A1, CYP7B1, CYSTM1, CYTH2, DACH1, DACT3, DAXX, DBF4B, DBH, DBNL, DCAF11, DCAF15, DCLK3, DCTN1, DCTN3, DCXR, DDX24, DDX51, DEF8, DENND2C, DESI1, DGAT1, DGCR8, DHFR, DHRS1, DHX16, DIDO1, DIRAS3, DISP3, DLK1, DLL3, DMPK, DMWD, DNAAF11, DNAJC4, DNASE1L1, DNM1, DNM2, DNM3, DNMBP, DNMT3B, DPCD, DPF1, DPP9, DPYSL2, DRAXIN, DRC3, DTX2, DUOXA1, DUSP4, DUSP5, DUSP7, DYNLRB1, E2F2, ECEL1, EDARADD, EDC3, EEF1G, EEPD1, EFCAB11, EFR3B, EGFLAM, EGR1, EHD1, EHD4, EIF2AK1, EIF3C, EIF3CL, EIF4E3, EIF5AL1, ELOF1, ELP5, ENO2, ENPP2, EPB41, EPB41L1, EPB41L5, EPHA2, EPHX1, EPS15L1, ERCC2, ERV3-1, ERVK3-1, ESPL1, ESS2, ESYT1, ETFB, ETHE1, ETV4, EVI5L, EXOC7, F3, FADS2, FADS3, FAHD2B, FAIM, FAM161B, FAM193A, FAM219A, FAM222A, FAM229A, FAM3A, FAM53C, FANCG, FARP1, FARP2, FBXL14, FBXL18, FBXO25, FBXO46, FDXR, FEV, FGFRL1, FHIP1B, FHIP2B, FHL3, FIBP, FIGNL2, FLAD1, FLNB, FLOT2, FLT3LG, FLYWCH1, FLYWCH2, FMNL3, FN3K, FN3KRP, FNDC4, FOXO3B, FOXRED1, FRMD3, FRMD8, FRMPD2, FTL, G6PC3, G6PD, GADD45A, GAL3ST4, GALNT16, GAN, GASK1A, GATA2, GBA1, GBF1, GCAT, GCDH, GCH1, GCHFR, GDAP1L1, GDE1, GDF1, GDI1, GDPD5, GFRA2, GGT5, GGT7, GIPR, GLA, GLB1, GLDC, GLIPR2, GLTP, GM2A, GNAO1, GNG4, GNL1, GNPDA1, GNPTG, GOLGB1, GORASP1, GPATCH3, GPCPD1, GPHRA, GPHRB, GPR137, GPR173, GPR3, GPR4, GPRIN1, GPX3, GPX4, GREB1, GREB1L, GRIN2D, GRINA, GRIPAP1, GRK6, GRM2, GRN, GSK3A, GSTM4, GSTO2, GSTT2B, GTF2F1, GTPBP1, GYS1, H3-5, H4C12, HACD3, HAGH, HAND1, HARS1, HAUS5, HCFC1R1, HCN4, HDAC11, HDAC6, HECW1, HEXIM1, HEY1, HEYL, HGH1, HGSNAT, HIVEP3, HLA-A, HLCS, HMCN2, HNRNPF, HOMER3, HPCAL1, HPS6, HPSE, HR, HRC, HRK, HS6ST1, HYKK, HYOU1, IBA57, ICA1, ICAM3, IDH2, IDUA, IFFO1, IFI27L2, IFT22, IGF2R, IGSF1, IGSF11, IGSF8, IKZF4, IL17RC, IL4R, INAFM1, INAVA, INKA2, INPP5A, INPP5J, INPPL1, INSM2, INTS5, IP6K1, IP6K3, IQGAP3, IQSEC1, IRF3, IRGQ, ISG20L2, ISL1, ITM2C, JAGN1, JARID2, JUP, KALRN, KBTBD7, KCNC3, KCNH7, KCNMA1, KCNN1, KCNT2, KCTD5, KCTD8, KDELR1, KDM4D, KIAA1671, KIF1C, KIF21B, KIF5A, KIF7, KIFC1, KIFC2, KLHL13, KLHL21, KLHL26, KMT5C, KRABD3, KREMEN1, L3MBTL2, LAMB2, LAMP1, LAMTOR1, LAMTOR2, LANCL2, LAS1L, LCT, LDB1, LDB3, LDLRAP1, LFNG, LGMN, LHX6, LIG1, LIMK2, LLGL2, LMNB2, LMTK2, LOXL1, LOXL3, LPCAT3, LRIF1, LRP1, LRPAP1, LRRC14, LSM10, LSM11, LSM14B, MAD2L2, MAFF, MAFG, MAGED1, MAGI2, MAGOH, MAMDC2, MAN2B1, MAN2B2, MANEAL, MAP1LC3A, MAP1LC3C, MAP3K11, MAP3K14, MAP3K6, MAP4K2, MAP6, MAPK4, MAPK7, MAPK8IP2, MAPKAPK2, MARCHF11, MARCKSL1, MARK4, MAST1, MAST3, MAVS, MBOAT7, MCF2L2, MCHR1, MCM10, MCOLN1, MDK, MED29, MEGF9, MEIS3, MEN1, MEPCE, METRN, METTL26, MFAP2, MFAP4, MFGE8, MFSD12, MFSD2A, MGAT4B, MGAT5, MGST3, MIB2, MICAL2, MIGA2, MKS1, MLEC, MMP2, MNMIP1, MOK, MORC2, MORN1, MPP1, MPP2, MPZ, MROH1, MRPS11, MRPS25, MSRB1, MT1X, MT2A, MTARC1, MTCL1, MTCL2, MUS81, MXD1, MXRA8, MYH9, MYL6, MYL6B, MYO9B, NAA80, NAB2, NACAD, NADSYN1, NAGA, NAGS, NAIP, NANS, NAPA, NATD1, NAV2, NBPF12, NBPF20, NCKIPSD, NDUFA2, NDUFA3, NDUFA7, NDUFB10, NDUFV3, NEFL, NEFM, NEK10, NEU1, NEU3, NEUROD1, NFATC2IP, NFKB2, NHERF1, NHLH1, NIN, NINJ1, NKAIN3, NKD1, NKIRAS2, NKX3-1, NLGN2, NLGN4X, NNAT, NOP9, NOSIP, NPC1L1, NPC2, NPEPL1, NPHP4, NPR2, NR4A1, NRARP, NRBP2, NRIP1, NRM, NRXN2, NSF, NSMF, NTNG2, NUDC, NUMA1, NUMBL, NUP214, NUP62, NWD2, NXF1, NYNRIN, OAZ1, ODC1, ODF2, OGDH, OGG1, OLFML3, OPHN1, ORAI1, ORC1, ORC6, ORMDL3, OS9, OST4, OTUB1, OTUD3, OTUD5, P2RX3, P2RX4, P4HB, P4HTM, PABPC1, PABPC3, PACSIN2, PAIP2B, PAQR4, PARN, PARP1, PARP3, PASK, PATZ1, PAX1, PBLD, PBXIP1, PCBD1, PCED1A, PCK2, PCNX2, PCOLCE, PCSK6, PCYT1A, PDE4D, PDIA4, PDPR, PDXDC1, PDXK, PDXP, PEA15, PEDS1, PELI3, PELP1, PES1, PEX19, PEX5, PFKFB3, PGBD2, PGS1, PHC2, PHETA1, PHF12, PHGDH, PHKA2, PHKG2, PHYH, PI4KA, PIANP, PIAS4, PIERCE1, PIGM, PIGT, PIK3C2B, PIK3R3, PIN1, PISD, PITPNA, PITRM1, PKDCC, PLBD2, PLCD1, PLD2, PLEKHA4, PLEKHB1, PLEKHG2, PLEKHG4, PLEKHH2, PLEKHH3, PLEKHM1, PLEKHM3, PLK3, PLPPR4, PLSCR3, PLTP, PMEL, PMM1, PNMA8B, PNPLA2, PNPO, PODN, POLE3, POLM, POLR1G, POLR2A, POLR2J3, POLR3A, POLR3C, POM121, POM121C, POMGNT1, PORCN, PPARD, PPARGC1B, PPDPF, PPFIA1, PPP1R13B, PPP1R15A, PPP1R18, PPP1R26, PPP1R37, PPP1R3E, PPP2R5D, PPP6R2, PPT2, PRADC1, PRAF2, PRAG1, PRCD, PRDM11, PRDM2, PRDM8, PRDX2, PREX1, PRKACA, PRKAR1B, PRPF6, PRPH, PRR36, PRTG, PRXL2B, PSMC3IP, PSTPIP1, PSTPIP2, PTGES3L, PTGFR, PTPA, PTPN1, PTPN5, PTPRN, PTPRN2, PXDNL, PXN, PYCR2, PYCR3, QPRT, QRICH2, QSOX1, R3HDM4, RAB11FIP1, RAB11FIP3, RAB12, RAB27B, RAB3A, RAB40B, RAB5C, RAD54L, RAD9A, RANBP10, RARS2, RBCK1, RBM19, RBM8A, RCBTB2, RCN3, RECQL5, REEP1, REEP2, REEP6, RELT, RENBP, RERE, REX1BD, RFXANK, RGS12, RGS2, RHBG, RHEBL1, RHOBTB2, RHPN2, RILPL2, RIOX1, RIPOR1, RNASEH2C, RNF112, RNF157, RNF19B, RNF216, RNF31, RNF40, RNFT1, RNPS1, ROBO2, ROGDI, RPA2, RPAP2, RPL3, RPRD2, RPS15, RPS6KA1, RPS6KA2, RPS6KA4, RPS6KB2, RPS6KL1, RRBP1, RRP7A, RRP9, RTL10, RTN2, RUSC1, RUSC2, RXRG, RYR2, SAE1, SALL2, SAMD14, SAMD15, SAMD4B, SAMHD1, SAPCD2, SARDH, SARM1, SATB1, SCAMP5, SCARA3, SCARB1, SCN5A, SCRN2, SCUBE1, SEC16A, SELENOM, SELENOW, SEMA4B, SEMA5B, SEMA6C, SERINC5, SERPINH1, SESN2, SETD1B, SEZ6L2, SF3A1, SF3A3, SF3B4, SFXN2, SFXN5, SGF29, SH2B3, SH3BP2, SH3PXD2A, SHANK2, SHANK3, SHC1, SHD, SHF, SHMT1, SHPK, SHROOM1, SIGMAR1, SIN3B, SIPA1, SIRT2, SIVA1, SIX5, SKI, SKIC2, SLC12A9, SLC25A14, SLC25A16, SLC25A23, SLC25A28, SLC25A29, SLC25A42, SLC27A1, SLC2A11, SLC2A6, SLC2A8, SLC35A2, SLC35C1, SLC35F2, SLC35F6, SLC38A3, SLC43A2, SLC4A8, SLC68A1, SLC6A2, SLC8B1, SLC9A5, SLIT3, SLITRK6, SMARCD2, SMG6, SMPD1, SMPD4, SMTN, SNAI2, SNAP29, SNCG, SNN, SNPH, SNRK, SNW1, SNX15, SNX29, SNX33, SNX8, SORBS3, SORCS2, SORT1, SOX4, SP2, SPARC, SPATA31E1, SPC24, SPINDOC, SPN, SPP1, SPRY4, SPSB3, SPTAN1, SQSTM1, SRF, SRRT, SSBP3, SSH2, SSUH2, ST6GALNAC2, ST6GALNAC4, ST6GALNAC5, ST6GALNAC6, ST8SIA2, STAT2, STAT5A, STC1, STIM1, STIMATE, STIMATE-MUSTN1, STK10, STK33, STK35, STK36, STMN3, STRA6, STRIP2, STS, STX1B, STX5, SUFU, SURF4, SUSD2, SV2A, SYBU, SYDE1, SYS1, SYT11, SYT6, TACC2, TADA3, TAF1, TALDO1, TANGO2, TBC1D10A, TBC1D13, TBC1D16, TBC1D19, TBC1D2, TBC1D8, TBCB, TCF19, TCF7, TCOF1, TCTN2, TDRKH, TESK2, TET3, TEX19, TEX261, TEX264, TFPT, TG, THEMIS2, THOC3, THOP1, THRA, THSD7B, THY1, TIAM1, TICRR, TIMM50, TIMP1, TLE4, TLX2, TM7SF2, TMBIM6, TMEM134, TMEM150A, TMEM151B, TMEM164, TMEM175, TMEM179, TMEM198, TMEM205, TMEM254, TMEM50B, TMEM63C, TMEM67, TMEM97, TMPPE, TMUB2, TNFAIP2, TNPO2, TNRC6C, TNS3, TOLLIP, TOM1L2, TOR1AIP1, TP53, TP53I3, TP73, TPD52L2, TPM4, TPP1, TRAIP, TRAPPC12, TRAPPC9, TRIM17, TRIM24, TRIM26, TRIM3, TRIM35, TRIM62, TRIM71, TRIM9, TRIOBP, TROAP, TRPM3, TRRAP, TSC22D4, TSNAXIP1, TSPAN11, TSPAN9, TSPYL2, TSR2, TTBK1, TTC28, TTC38, TTC39A, TUBA1C, TUBA4A, TUBB2B, TUFT1, TXLNA, UAP1L1, UBA1, UBALD1, UBAP2L, UBE2O, UBL5, UBTF, UBXN11, ULBP2, ULBP3, ULK2, ULK3, ULK4, UNC45A, UPF1, UQCC5, UQCRHL, URGCP, URM1, UROD, USB1, USP12, USP20, USP36, USP49, UTP3, VAC14, VAMP1, VAMP2, VANGL2, VAPB, VAV2, VKORC1, VPS18, VPS53, VSTM2A, VWCE, WARS1, WASHC2A, WASHC2C, WBP1, WDR1, WDR45, WDR6, WDR91, WDTC1, WFS1, WHRN, XPC, XRCC1, YBX1, YIPF3, YLPM1, ZBED3, ZBTB1, ZBTB39, ZBTB40, ZBTB7A, ZBTB8B, ZC3HAV1, ZDHHC12, ZDHHC18, ZER1, ZFPL1, ZFPM1, ZFTRAF1, ZFYVE26, ZFYVE27, ZHX2, ZIC3, ZMIZ1, ZNF136, ZNF140, ZNF16, ZNF17, ZNF180, ZNF217, ZNF26, ZNF268, ZNF275, ZNF304, ZNF318, ZNF345, ZNF408, ZNF417, ZNF419, ZNF428, ZNF442, ZNF460, ZNF500, ZNF519, ZNF543, ZNF548, ZNF549, ZNF551, ZNF552, ZNF557, ZNF574, ZNF587, ZNF587B, ZNF592, ZNF610, ZNF622, ZNF625, ZNF646, ZNF667, ZNF687, ZNF703, ZNF724, ZNF738, ZNF746, ZNF749, ZNF773, ZNF777, ZNF789, ZNF790, ZNF792, ZNF805, ZNF830, ZNF84, ZNF850, ZNF880, ZNHIT1, ZNRF1, ZNRF3, ZSCAN25, ZSWIM4
Column: 41467_2023_38747_MOESM10_ESM.xlsx-circARID1A_KD_genes_up-gene_name
Caption: dissect its mechanism of action. An established circRNA mode of action is via RBP interactions**8**  Supplementary Data 8

Paper: PMC10319804 (part 2 of 6)
